Paper: PMC10312914
Gene lists read by software from the paper's tables and supplementary files (Rummagene). Names were converted to human gene symbols, whatever the organism studied; row order is not kept.

Column: nihpp-rs2981903v1.pdf-1-TF
Genes (7): CEBPB, E2F1, FOXA2, FOXL1, MYC, MYCN, TP73

Column: nihpp-rs2981903v1.pdf-1-Target_genes
Genes (10): ABCA1, BBC3, BIRC5, BMP4, CXCL8, GDF15, MMP7, PMAIP1, TP53, TP73
